Source: Rummagene, which extracts columns of genes from supplementary tables. Genes are given as human symbols even where the study used another organism, and not in the table's order.

Genes (1806): AAK1, ABCC1, ABCC9, ABCE1, ABCG5, ABHD18, ABHD2, ABL1, ABL2, ABLIM1, ABLIM2, ABLIM3, ABTB2, ACACA, ACE2, ACO1, ACSL1, ACSL4, ACTN2, ACTN4, ACTR1B, ACVR1, ACVR2B, ACYP2, ADAM19, ADAMTS20, ADAMTS9, ADAMTSL1, ADCY2, ADCY9, ADGRA3, ADGRF5, ADIPOR2, ADSL, AEBP2, AFF1, AFF4, AFG1L, AGAP1, AGBL3, AGL, AGO2, AGO3, AGPAT5, AGTR1, AHCTF1, AIMP2, AK1, AKAP10, AKAP6, AKAP7, AKAP8L, AKAP9, AKIRIN1, AKT2, AKT3, ALDH2, ALOX12, ALPK2, ALPK3, AMOT, AMOTL1, AMPH, AMZ1, ANAPC16, ANGEL2, ANGPTL2, ANGPTL4, ANK1, ANKFY1, ANKHD1, ANKRD10, ANKRD11, ANKRD12, ANKRD13C, ANKRD17, ANKRD28, ANKRD33B, ANKRD40, ANKRD6, ANKS1A, ANO6, ANXA5, ANXA7, AP1G2, APBB2, APC, APLF, AR, ARFGEF1, ARFIP1, ARHGAP10, ARHGAP18, ARHGAP24, ARHGAP26, ARHGAP28, ARHGAP31, ARHGAP35, ARHGAP5, ARHGEF10L, ARHGEF11, ARHGEF6, ARHGEF7, ARID1B, ARID3B, ARIH1, ARIH2, ARK2N, ARL13B, ARL6IP6, ARLN, ARPC1B, ARPP19, ARPP21, ARSG, ART1, ART3, AS3MT, ASAP1, ASB15, ASB16, ASB18, ASB4, ASL, ASXL1, ASXL2, ATAD1, ATCAY, ATF1, ATF2, ATF6, ATF7, ATF7IP, ATL2, ATOSA, ATP1A1, ATP1A2, ATP1B4, ATP2A1, ATP2A2, ATP2B1, ATP2B4, ATP2C1, ATP5IF1, ATP5MC3, ATP5MG, ATP7A, ATP8A1, ATP9A, ATRAID, ATRN, ATXN1, ATXN10, ATXN2, ATXN3L, ATXN7, ATXN7L1, AUH, AUTS2, AVIL, B3GALNT2, B3GNT9, B4GALT1, B9D1, BACH2, BAD, BANP, BBIP1, BCAM, BCAS3, BCAT2, BCL2, BCL2L1, BCL2L11, BCL2L13, BCL7A, BCL9, BCL9L, BDP1, BEST3, BET1, BICC1, BICRA, BICRAL, BIN3, BIRC6, BLCAP, BMP2K, BMPR1A, BMPR1B, BMPR2, BOD1L1, BOP1, BORCS5, BPNT1, BPTF, BRAF, BRD4, BRPF3, BRWD1, BTAF1, BTBD1, BTBD7, BTBD9, BTC, BTF3L4, BTRC, C19orf47, C1QTNF5, C2CD3, C2orf68, C8orf88, CACNA2D1, CACNB1, CACNG8, CALCOCO2, CALD1, CALM1, CALU, CAMK2D, CAMK2G, CAND2, CAP2, CAPN2, CAPN3, CAPRIN1, CAPZA1, CAPZA2, CAPZB, CAST, CASTOR2, CAV1, CAVIN4, CBFA2T2, CCDC13, CCDC14, CCDC152, CCDC6, CCDC68, CCDC78, CCDC81, CCDC82, CCDC85A, CCDC93, CCNY, CCSER2, CD274, CD99L2, CDADC1, CDC14A, CDC42, CDC42BPA, CDC42EP3, CDC42SE1, CDH13, CDIP1, CDK8, CDKAL1, CDKL1, CDKN3, CDPF1, CDYL, CEBPZOS, CECR2, CELF1, CEP43, CEP57L1, CEP63, CEP85L, CEPT1, CERS1, CETN3, CHCHD3, CHD1, CHD2, CHEK2, CHI3L1, CHIC2, CHMP4B, CISD3, CKM, CKMT2, CLASP1, CLCN1, CLDND1, CLEC16A, CLIC5, CLK4, CLOCK, CLPX, CLTA, CMBL, CMC4, CMSS1, CMTR1, CMYA5, CNKSR3, CNOT1, CNOT2, CNOT4, COL4A1, COL4A2, COL6A1, COMMD4, COP1, COQ10B, COQ4, COQ8A, COX17, COX5A, COX6A2, COX6C, COX7A2L, COX7C, COXFA4, COXFA4L2, CPD, CPEB3, CPEB4, CPED1, CPM, CRADD, CRAMP1, CREB3L2, CREBBP, CRIM1, CRK, CRKL, CRTC3, CRYZL1, CS, CSMD1, CSMD3, CSNK1A1, CSPP1, CSRP2, CSRP3, CTBP2, CTCF, CTIF, CTNNA3, CTNNB1, CTXN3, CUL1, CUL3, CUX1, CXXC5, CYCS, CYP2E1, CYSLTR2, CYSTM1, CYTH1, CYTH3, DAAM1, DAAM2, DAB2IP, DACH1, DAG1, DAPK2, DARS1, DCAF12, DCAF5, DCAF6, DCDC1, DCUN1D3, DCUN1D5, DDA1, DDB2, DDI2, DDOST, DDT, DDX1, DDX11, DDX6, DENND1B, DENND5A, DEPTOR, DESI2, DGUOK, DHRS3, DHRS7B, DHRS7C, DHX15, DIAPH1, DIAPH2, DIO2, DIP2B, DIP2C, DIPK1A, DISP1, DLC1, DLGAP4, DMD, DNAAF2, DNAJB6, DNAJC19, DNAL4, DNMT3A, DOCK1, DOCK3, DOCK4, DOCK9, DOT1L, DPCD, DPF3, DPH5, DPT, DPY19L3, DST, DTNA, DTX2, DTYMK, DUSP11, DUSP22, DUSP29, DYNC1I1, DYRK1A, DYSF, E4F1, EBF1, EBF2, EBF3, ECPAS, EDRF1, EEF2K, EEPD1, EFCAB10, EFCAB11, EFCAB7, EFNA5, EFNB2, EGF, EGFR, EGLN1, EHD1, EIF2AK2, EIF2S2, EIF3H, EIF4G3, EIF4H, ELAC2, ELF1, ELL, ELL2, ELP1, EML1, EMP1, ENAH, ENDOU, ENOX1, ENOX2, ENPEP, ENTREP2, EP300, EPAS1, EPB41, EPB41L2, EPC1, EPC2, EPPK1, EPS15, EPS15L1, EPS8, EPSTI1, ERBB4, ESRRB, ESYT2, ETFA, ETS1, ETV7, EXOC6B, EXOSC10, EXOSC2, EXOSC4, EXT1, EYA4, FABP3, FADS2, FAF2, FAM117A, FAM117B, FAM13A, FAM13C, FAM184B, FAM193A, FAM20A, FAM20C, FAM222B, FAM32A, FAM78A, FANCC, FARP1, FAT4, FBH1, FBP2, FBXL17, FBXL20, FBXL3, FBXL7, FBXO11, FBXO31, FBXO34, FBXO40, FBXO8, FBXW11, FBXW4, FBXW7, FCGR1A, FCHSD2, FEM1C, FERMT2, FGD3, FGD4, FGF12, FHIP1A, FHIP2A, FHIT, FHOD3, FIGN, FILIP1, FILIP1L, FIS1, FKBP5, FLI1, FNBP4, FNDC3B, FNIP1, FNIP2, FNTB, FOXJ3, FOXK1, FOXK2, FOXN3, FOXO1, FOXO3, FOXP1, FRAS1, FRMD3, FRMD4A, FRS2, FSAF1, FXR1, GAB1, GAB2, GABARAPL1, GADL1, GAK, GALNT1, GALNT2, GAPDHS, GARRE1, GATA2, GATAD2A, GATAD2B, GBF1, GDNF, GFOD1, GFUS, GHR, GIGYF2, GLG1, GLI4, GLRA3, GLRX, GMDS, GMPR, GNA13, GNAI2, GNAI3, GNAQ, GNB1, GNB1L, GNG12, GNG7, GOT2, GPAT4, GPATCH8, GPBP1, GPD1, GPD2, GPHN, GPKOW, GPLD1, GPR157, GPR160, GPX3, GRB10, GRB2, GREB1L, GRHL2, GRIA1, GRIP2, GSK3B, GSN, GTF2A2, GTF2I, GUCY1A1, GUF1, GUSB, GVQW3, H6PD, HACD1, HACL1, HADH, HAPSTR1, HCFC1R1, HDAC4, HDAC5, HDAC7, HDAC8, HDAC9, HDGFL3, HDLBP, HECTD4, HEMK2, HERC4, HERC6, HIBADH, HIF1A, HIGD1A, HIP1, HIPK2, HIPK3, HLF, HMGA1, HMGN1, HMGN4, HMGXB3, HOMER1, HOMER2, HOXA10, HOXB3, HOXC6, HP1BP3, HPF1, HRH1, HROB, HS3ST2, HSD17B12, HSD17B6, HSPBAP1, HSPG2, HYCC1, HYPK, ICE2, ID3, IDE, IFFO1, IFNAR2, IFRD1, IFT43, IGF1R, IGHMBP2, IKZF2, IL17B, IL1RAPL2, IL27RA, IL2RB, ILF3, ILRUN, IMMP1L, IMMP2L, IMMT, ING3, INIP, INO80, INO80D, INPP4B, INSR, INTS6, IP6K1, IQCK, IQGAP1, IQSEC1, IRS1, ISG20, ITGAD, ITGB1, ITGB1BP2, ITGB6, ITIH5, ITM2B, ITSN1, JAK1, JAK2, JARID2, JMJD1C, JPH1, JPT1, JUP, KANK1, KANSL1, KANSL1L, KANSL2, KAT2B, KAT6B, KCNAB1, KCNC1, KCNMA1, KCNN3, KCNQ5, KCNRG, KCTD16, KCTD3, KCTD9, KDM2A, KDM4A, KDM4B, KDM5A, KDM5B, KDM6A, KGD4, KHDRBS1, KIAA0040, KIAA1217, KIF13B, KIF1B, KIF1C, KIFAP3, KIN, KLF12, KLF13, KLF15, KLF16, KLF7, KLF9, KLHL24, KLHL28, KLHL29, KLHL3, KLHL7, KMT2A, KMT2C, KMT2E, KMT5B, KPNA1, KPNA3, KPNA4, KRAS, KRIT1, KRT10, KY, L2HGDH, LAMB1, LAMC1, LAMP2, LAMTOR3, LARP1, LARP1B, LARP4, LARS1, LCOR, LCORL, LDB2, LEAP2, LEMD2, LEMD3, LEPROT, LGALS1, LGALSL, LIFR, LIMCH1, LIN7A, LIN7B, LNPEP, LOX, LPIN1, LPP, LRCH1, LRCH3, LRIG1, LRIG2, LRMDA, LRP1B, LRP5, LRRC2, LRRC43, LRRC8D, LRRFIP2, LSM6, LSR, LUC7L, LUC7L2, LYRM1, LZTS1, MACROD1, MAGI1, MAML1, MAML2, MAP1LC3B, MAP3K14, MAP3K20, MAP4, MAP4K3, MAP4K4, MAPK1, MAPK6, MAPKAP1, MAPKAPK2, MAPKAPK3, MAPRE2, MAPT, MARCHF3, MARCHF6, MARCKSL1, MARK2, MAST3, MAST4, MATCAP2, MATR3, MAX, MBD6, MBNL1, MBNL2, MBTPS1, MCC, MCCC1, MDC1, MDM2, ME3, MECOM, MED13, MED13L, MED15, MED26, MED27, MEF2A, MEF2C, MEGF10, MEMO1, METTL14, METTL25, MFSD8, MGA, MGAT5, MGMT, MGST2, MIB1, MIB2, MICAL3, MICOS13, MICU1, MIDEAS, MIPOL1, MITF, MKLN1, MKRN2, MLIP, MLLT10, MLXIP, MLYCD, MMP15, MMRN2, MNAT1, MNDA, MORF4L1, MOSMO, MOSPD1, MPC2, MPDZ, MPP7, MPPED2, MRPS18C, MRPS24, MRPS28, MRPS9, MRTFA, MRTFB, MSH4, MSI2, MSL2, MSRA, MSRB1, MSRB3, MSTO1, MTIF3, MTMR3, MTMR7, MTR, MTSS1, MTUS1, MTX1, MTX2, MVB12B, MYBPC1, MYBPC2, MYBPH, MYH3, MYH9, MYL12A, MYLK, MYMX, MYO18A, MYO18B, MYO1E, MYO6, MYOM1, MYOM2, MYOZ2, MYPN, MZF1, N4BP2L1, NAA30, NAA50, NADK, NAMPT, NAP1L4, NAV3, NBN, NBR1, NCDN, NCK1, NCOA3, NCOR1, NCOR2, NDEL1, NDFIP2, NDUFA10, NDUFA5, NDUFA6, NDUFB2, NDUFB9, NDUFC1, NDUFS4, NDUFS6, NEB, NEDD8, NEK1, NEMF, NEURL1, NEXN, NFAT5, NFATC3, NFE2L2, NFE2L3, NFIA, NFIB, NFIC, NFIX, NFU1, NHLRC2, NIM1K, NIPA2, NIPBL, NKTR, NOS1, NOVA1, NPTN, NR1D2, NR2C2, NR2F2, NR3C1, NR3C2, NR4A1, NRAP, NRDC, NRF1, NRG4, NRP1, NSD1, NSMCE2, NSRP1, NT5C2, NTN5, NUCKS1, NUDT13, NUDT2, NUDT3, NUFIP2, NUMA1, NUMB, NUP88, NUP98, NUS1, NXN, OARD1, OBSCN, OBSL1, ODF2, OGDH, OIP5, OPHN1, OPN4, ORAI1, ORC4, OSBP, OSBPL9, OSER1, OSGIN1, OST4, P2RX5, P3H2, PACSIN2, PAFAH1B1, PAFAH2, PAIP2, PAK2, PALLD, PALM2AKAP2, PALMD, PAM, PAN3, PAPOLA, PARD3, PARL, PARVB, PBRM1, PCCA, PCDHGA6, PCGF3, PCMT1, PCMTD1, PCYOX1L, PDE1A, PDE1C, PDE4B, PDE4C, PDE4D, PDE6A, PDE7A, PDE7B, PDE8A, PDGFRA, PDGFRB, PDK4, PDLIM1, PDLIM5, PDPK1, PDS5B, PDZD9, PDZRN3, PEAK1, PEBP4, PELI2, PEX16, PEX2, PFDN1, PFDN2, PFKFB1, PFKFB3, PFKM, PGAM5, PGM2L1, PGRMC2, PHACTR1, PHACTR2, PHACTR4, PHF2, PHF21A, PHF3, PHF8, PHKB, PHTF2, PHYH, PIAS1, PICALM, PICK1, PIGB, PIGBOS1, PIK3C2B, PIK3CA, PIP5K1A, PITPNA, PITPNB, PKIA, PKIB, PKNOX1, PKNOX2, PLA1A, PLA2G12A, PLBD1, PLCD4, PLCL2, PLD1, PLEC, PLEKHF1, PLEKHG5, PLGRKT, PLIN4, PLN, PLOD2, PLPP1, PLPP3, PLXDC2, PLXNA2, PML, PMP22, PNISR, PNPT1, PNRC1, POLG2, POLH, POLR3B, POPDC3, POU2F1, POU6F2, PPARGC1A, PPARGC1B, PPCDC, PPFIA3, PPFIBP1, PPFIBP2, PPIG, PPM1A, PPM1B, PPM1L, PPP1CB, PPP1R11, PPP1R12A, PPP1R12B, PPP1R14C, PPP1R16B, PPP1R3E, PPP2R2A, PPP2R2C, PPP2R3A, PPP2R5A, PPP2R5E, PPP3CA, PPP3CB, PPP3R1, PPP4R1, PPP4R2, PPP4R3A, PPP6R2, PPP6R3, PPTC7, PRKAA2, PRKACA, PRKAR2A, PRKCE, PRKCQ, PRKN, PRP4K, PRPF40A, PRPF6, PRR13, PRR3, PRR33, PRRC2B, PRRC2C, PRSS12, PRSS22, PSMA3, PSMB1, PSMB2, PSMD11, PSMD6, PSMD7, PSPC1, PSTPIP2, PTDSS1, PTER, PTGIS, PTK2, PTK6, PTP4A1, PTP4A2, PTP4A3, PTPN14, PTPN21, PTPN3, PTPN4, PTPRA, PTPRM, PTPRQ, PTS, PTTG1IP, PUM1, PUM2, PURA, PURB, PXN, PYGM, QKI, R3HDM2, RAB10, RAB11FIP3, RAB12, RAB1A, RAB28, RAB31, RAB5A, RAB6A, RAB7A, RAB8B, RABEP1, RABGAP1, RAD23B, RAD50, RAD51B, RAD9B, RAF1, RALA, RALB, RALY, RAMP1, RAMP3, RANBP10, RANBP3, RAP1B, RAPGEF1, RAPGEF2, RAPGEF4, RARRES1, RARS2, RASSF3, RASSF4, RBAK, RBFOX1, RBFOX2, RBKS, RBM14, RBM20, RBM25, RBM26, RBM38, RBM39, RBM5, RBM6, RBMS1, RBMS3, RBPJ, RBPMS, RC3H1, RCAN2, RCBTB1, RCOR3, RCSD1, REEP1, RESF1, RETREG1, REV3L, RFK, RFX3, RFX7, RGMA, RGS6, RGS7, RHBDD3, RHBDF2, RHEB, RHOA, RHOQ, RHOT1, RIC1, RIC8B, RICTOR, RIPOR1, RIPOR2, RLF, RMND5A, RND3, RNF125, RNF130, RNF14, RNF144B, RNF146, RNF150, RNF152, RNF157, RNF166, RNF19A, RNF217, RNF4, RNLS, ROCK1, ROCK2, RORA, RPAP2, RPGRIP1, RPL22, RPL32, RPL34, RPL3L, RPRD2, RPS12, RPS23, RPS25, RPS28, RPS29, RPS6KA2, RPS6KA3, RPS6KA5, RRAGD, RRM1, RSBN1L, RUFY1, RUNX1, RUNX1T1, RXRA, RYBP, RYR1, SAMD4A, SAMD4B, SAMD8, SAMHD1, SAMM50, SAR1B, SARNP, SASH1, SBK1, SCAF1, SCAF11, SCAMP4, SCAPER, SCLT1, SCMH1, SCN4A, SCUBE3, SDCBP2, SDHB, SEC14L1, SEC24C, SEC31A, SEC31B, SEC61B, SEC61G, SEC62, SELENOK, SELENOO, SELENOW, SEMA3C, SEMA4B, SENP3, SENP6, SENP7, SEPTIN7, SEPTIN9, SERF2, SERINC4, SERINC5, SERP1, SERTAD2, SESN1, SETBP1, SETD2, SETD3, SETD5, SETD7, SETX, SFMBT2, SFSWAP, SFT2D1, SFXN5, SGCA, SGCD, SH2B3, SH2D1A, SH3BGR, SH3BP5, SH3GLB1, SH3PXD2A, SH3RF1, SH3RF2, SHLD1, SIAH1, SIK3, SIPA1L3, SLC12A2, SLC13A4, SLC16A10, SLC16A14, SLC16A4, SLC16A5, SLC19A2, SLC20A2, SLC22A23, SLC25A10, SLC25A21, SLC25A27, SLC25A42, SLC25A47, SLC27A1, SLC35B3, SLC35D2, SLC37A4, SLC38A1, SLC38A4, SLC39A10, SLC39A11, SLC3A1, SLC41A3, SLC44A5, SLC46A3, SLC49A4, SLC6A20, SLC71A1, SLC7A2, SLC7A8, SLC9A7, SLC9A8, SLC9A9, SLC9B2, SLCO3A1, SLCO5A1, SLITRK2, SLMAP, SLPI, SLTM, SMAD1, SMAD3, SMAD6, SMCHD1, SMG5, SMIM11, SMIM26, SMIM3, SMIM30, SMIM35, SMIM40, SMPDL3A, SMPX, SMTNL2, SMURF1, SMURF2, SMYD1, SNAP47, SNED1, SNRNP70, SNTA1, SNTB1, SNX13, SNX2, SNX25, SNX4, SNX9, SOBP, SOCS5, SOD1, SORBS1, SOS1, SOX6, SP2, SPAAR, SPAG7, SPCS1, SPDYC, SPSB4, SPTB, SPTBN1, SPX, SRCAP, SREBF2, SREK1IP1, SRPK2, SRSF5, SRSF7, SS18L1, SSBP2, SSBP3, SSH2, SSH3, SSR1, SSR3, ST3GAL2, ST3GAL4, ST3GAL6, ST6GALNAC3, ST7, ST7L, STAG1, STAG2, STAP1, STARD7, STAT1, STAT5A, STAT5B, STAU1, STAU2, STIM1, STK10, STK11, STK3, STON2, STOX2, STRIT1, STRN3, STRN4, STUB1, STX16, STXBP6, SUCLA2, SUCLG1, SUFU, SUGCT, SUMF2, SUMO3, SUN1, SUSD1, SVIL, SYN1, SYNCRIP, SYNE2, SYNE3, SYNJ2BP, SYPL1, SYPL2, SYTL2, TACC2, TAF2, TASOR, TASP1, TAX1BP1, TBC1D12, TBC1D15, TBC1D4, TBC1D8, TBCA, TBL1XR1, TCAIM, TCERG1, TCF12, TCF4, TCF7, TCF7L2, TCP11, TCTA, TDRD3, TEAD1, TEAD4, TEF, TEFM, TENT2, TENT4B, TERF2IP, TEX2, TEX9, TFDP2, TFEB, TGFB1, TGFBR2, TGFBR3, THAP5, THEMIS, THRAP3, THRB, TIAL1, TIMM10B, TJP1, TLCD2, TLK1, TLK2, TLN2, TMC6, TMCC1, TMED10, TMEM120B, TMEM126B, TMEM131, TMEM131L, TMEM164, TMEM182, TMEM184B, TMEM200B, TMEM204, TMEM233, TMEM242, TMEM243, TMEM263, TMEM266, TMEM38A, TMEM38B, TMEM50B, TMEM52, TMEM65, TMEM68, TMEM87A, TMOD1, TMPO, TMPRSS9, TMSB10, TMSB4X, TMX2, TNFRSF19, TNIK, TNKS, TNKS2, TNNC1, TNPO1, TNRC6B, TNS1, TOB2, TOM1L2, TOP3A, TOP6BL, TP63, TPCN2, TPK1, TRA2A, TRAK1, TRAP1, TRAPPC6B, TRDN, TRIM13, TRIM33, TRIM44, TRIM54, TRIM59, TRIM72, TRIO, TRIP12, TRMT1L, TRNAU1AP, TRPM7, TRPS1, TRUB1, TSC22D2, TSEN2, TSLIG1, TSNAX, TSPAN13, TSSC4, TTC21B, TTC28, TTC7A, TTC7B, TTLL11, TUG1, TUT4, TXN2, TXNDC11, TXNL4A, TXNRD3, UACA, UBAP2, UBC, UBD, UBE2D1, UBE2D2, UBE2D3, UBE2E1, UBE2E2, UBE2E3, UBE2G1, UBE2H, UBE2J1, UBE2K, UBE2Q2, UBE2R2, UBE2V1, UBE2W, UBE3A, UBE3C, UBE4B, UBN2, UBP1, UBQLN1, UBR2, UBR3, UBR5, UBTD1, UBXN4, UCK2, UFSP2, ULK2, UNC119B, UNC45B, UNK, UPF1, UQCC1, UQCC2, UQCC5, UQCR11, UQCRC2, URI1, USB1, USF3, USO1, USP10, USP12, USP13, USP15, USP2, USP24, USP34, USP35, USP45, USP47, USP54, USP7, UTP11, UXS1, VAMP7, VAPA, VAPB, VCL, VCP, VEGFC, VGLL4, VKORC1L1, VMP1, VPS36, VPS50, VPS54, VPS9D1, WAC, WAPL, WASF2, WBP1L, WBP2, WDFY3, WDPCP, WDR3, WDR33, WDR37, WDR45B, WDR59, WDR82, WIPF2, WIPF3, WNK1, WNK2, WNT5B, WWOX, WWP1, WWTR1, XAF1, XIAP, XIRP2, XPNPEP1, XPO4, XYLT1, YAF2, YAP1, YBX3, YPEL1, YPEL2, YPEL5, YWHAE, YWHAH, YWHAZ, YY1, ZBED5, ZBTB16, ZBTB44, ZBTB7A, ZBTB7B, ZC3H10, ZC3H13, ZC3H6, ZC3H7A, ZC3H7B, ZCCHC14, ZCCHC24, ZCCHC7, ZDHHC1, ZEB1, ZFAND1, ZFAND3, ZFAND6, ZFHX3, ZFP90, ZFPM2, ZFY, ZHX2, ZHX3, ZIC4, ZKSCAN8, ZMAT4, ZMIZ1, ZMYM1, ZMYM2, ZMYND11, ZNF106, ZNF146, ZNF169, ZNF202, ZNF205, ZNF212, ZNF217, ZNF250, ZNF260, ZNF277, ZNF280D, ZNF292, ZNF362, ZNF385D, ZNF398, ZNF462, ZNF473, ZNF512B, ZNF516, ZNF529, ZNF532, ZNF584, ZNF592, ZNF605, ZNF606, ZNF609, ZNF614, ZNF618, ZNF623, ZNF629, ZNF638, ZNF654, ZNF684, ZNF71, ZNF787, ZNF853, ZNRF1, ZNRF3, ZRANB1, ZSCAN20, ZSWIM6, ZYG11B
Column: 12864_2025_11898_MOESM13_ESM.xlsx-Sheet1-Unnamed_10

Paper: PMC12318395
